Paper: PMC6133941
Source: Rummagene, which extracts columns of genes from supplementary tables. Genes are given as human symbols even where the study used another organism, and not in the table's order.

Column: 41467_2018_6119_MOESM4_ESM.xlsx-quantification_chicken_proteins-Gene_name
Caption: A/WSN/33 (MOI = 25 PFU/cell). We observed strong activation of EGFR at 5 and **1**  Supplementary Data 1
Genes (152): A2ML1 ABI1 AGT AHCY AKR1B1 ALB ALDH9A1 AMBP ANXA2 ANXA5 APOA1 APOB APOC3 APOH ARF3 ARHGDIA ASTL ATIC B2M BPIFB2 CBR1 CCT4 CCT5 CDH1 CDH13 CDH2 CDH5 CHKA CLC CLU CNDP2 COL1A1 COL6A3 CST3 CSTA CTBS CTNNA1 CTSB CYTL1 DAG1 DKK3 DSC2 DSTN DUT EEF1A1 EEF2 ENO1 EPRS1 EZR FABP7 FBLN1 FETUB FGA FGB FGG GAPDH GAS6 GC GDI2 GLO1 GLRX3 GNS GSN GSTA1 GUCA2B HBE1 HBZ HNRNPAB HNRNPK HPX HSP90AB1 HSPA4 HSPA8 IDH1 IL33R IQGAP1 ITIH2 KNG1 KRT18 KRT19 LCP1 LDHA LDHB LECT2 LUM LY86 LYG2 LYZ MAP1B MCAM MIF MSN MYL6 NID2 NIN NPC2 OGN PA2G4 PDCD6IP PEBP1 PGD PGLYRP2 PIGR PKM PLG PLOD1 PPA1 PPIA PRDX1 PRDX6 PSAP PTGDS QSOX1 RIDA RPLP1 RPS12 RPS2 S100A11 S100A6 SEPTIN11 SEPTIN4 SERPINA1 SERPINA4 SERPINB6 SERPINC1 SERPIND1 SERPINF2 SERPING1 SLC6A1 SOD1 SPCS2 SPINK7 SPP1 TAGLN TATDN1 TCP1 TF TFRC TGFBI TKT TMOD1 TPI1 TPM1 TPM3 TTR TUBB TXNDC17 UPK3A VIM VMO1 VNN1 VTN
